Gene lists read by software from the paper's tables and supplementary files (Rummagene). Names were converted to human gene symbols, whatever the organism studied; row order is not kept.

Genes (46): OR1B1, DIPK2B, DYNC1I1, PPIC, AOPEP, DIDO1, SYNPR, LVRN, ARHGAP21, SSH2, GABPB2, SCHIP1, MTFR1, CFAP65, GNAL, TAFA5, SLC6A11, ATP9B, FGF13, VTA1, RSBN1, ITSN2, ILDR2, SHROOM1, HTR5A, ARHGAP36, ADAMTSL3, NPEPPS, GPR39, ZC3H11A, FKBP6, SLC9A1, NTF3, HSDL1, RNF214, OCA2, DERL1, PCBD2, TBCD, GSK3B, COP1, ZFR2, HPCAL4, DLGAP1, PRDM12, GABRR2
Column: biomolecules-11-01826.nxml--Cox_Analysis_for_BCR
Caption: About 80% of these DMCs showed a progressive increase of methylation with increasing GS (**Table 2**)  Top Differentially methylated CpG sites (P < 1 × 10−4) between different Gleason scoresGPR39OR1B1DIDO1LVRNDERL1MTFR1ZC3H11APPICGABPB2GNALSHROOM1GSK3BGABRR2NPEPPSSSH2ATP9BCXorf36DLGAP1LOC100132215ARHGAP21DYNC1I1SLC9A1SYNPRRNF214RSBN1ILDR2RP11-73O6.4PRDM12FAM19A5CTA-342B11.2CCDC108HTR5ARP11-87N24.3SCHIP1SLC6A11ITSN2FKBP6ARHGAP36C9orf3RP11-649A16.1RFWD2TBCDADAMTSL3RP11-66B24.2FGF13VTA1NTF3ZFR2OCA2C5orf56PCBD2HSDL1HPCAL4

Paper: PMC8698937
